Paper: PMC12722419
Gene lists read by software from the paper's tables and supplementary files (Rummagene). Names were converted to human gene symbols, whatever the organism studied; row order is not kept.

Column: 41467_2025_66428_MOESM1_ESM.pdf-4-Unnamed_0; 41467_2025_66428_MOESM6_ESM.xlsx-Figure_1d-Unnamed_1
Genes (7): BAP1 CYSLTR2 EIF1AX GNA11 GNAQ PLCB4 SF3B1
